Paper: PMC8747517
Source: Rummagene, which extracts columns of genes from supplementary tables. Genes are given as human symbols even where the study used another organism, and not in the table's order.

Column: elife-75415-supp2.xlsx-AP_HCIPs-PreyGene
Caption: their formed molecular interactions (interactomes) using affinity purification mass spectrometry (AP-MS) (Figure 4a, b, **Supplementary file 2**)  Mass spectrometry data
Genes (280): RPL23A, MT-CO2, RPL13, MRPS35, BOP1, IGF2BP2, GLYR1, SSBP1, VWA8, PFKP, BCAP31, KNOP1, DDX27, PSMB6, MRPS26, SSB, SGPL1, LONP1, RPS2, MRPS7, RPL32, RBM34, RPL18, RPL8, SPG7, PTCD3, PRKCSH, MRPS2, MRPL20, NT5DC2, RPL18A, PBRM1, ATP5ME, LARP1, HNRNPH3, CDK1, MRPL12, SMARCC2, ACAD11, GPATCH4, RPL5, NOC3L, LLPH, RSL1D1, TUFM, MRPL24, PPAN, RCN2, RPL35, LIN28B, MRPL37, CDKN2A, RBM33, DDX18, SUCLA2, RPL7, STAU1, PSMB2, PGRMC1, MRPS18B, ZC3HAV1, BRIX1, RAD17, DPM1, MTDH, NOP16, RHOT2, VARS2, CTCF, ALS2CL, RPL4, ZNF326, MOV10, PRSS1, ECH1, CEBPZ, SMC3, SLC25A1, ATP5MG, FLOT1, HACD3, BAG5, RFC4, RBM28, RPL19, BAG2, TUBB6, HADHB, SEC13, H1-0, ETFB, VDAC1, ERAL1, RPL10, NOP53, RPL27, RPS26, IGF2BP3, MGST3, PYCR2, RPL39, LTV1, ZC3H18, TECR, DNAJC9, ATP5F1C, GNB4, COX4I1, MRPS25, RPL17, CALU, POLRMT, PWP1, TFAM, WDR18, PABPC4, YBX1, ADGRB3, ATP5F1A, COX5A, MRPL11, MRTO4, IMMT, RPL7A, RPL3, IARS2, NUBPL, MNAT1, DARS2, RPL26L1, PURA, RPS9, CRYZ, GTF3C1, GNL3, RPS11, RPL10A, KATNAL2, ZNF512, SRPK2, SURF6, CHTF8, RCN1, SMC1A, CDK7, CCDC137, PLRG1, MRPS9, ZFR, LANCL1, NOP2, MRPS23, PURB, RRBP1, DHX30, KRI1, PUM3, RRP15, RPL15, CHTF18, UPF1, DAP3, DDX50, HADHA, DKC1, RPL30, LYAR, PYCR1, NKRF, DLST, DLAT, GTPBP4, RAB10, TARS2, RPA3, AHNAK, CNP, BYSL, LRRC59, TRMT1L, RPL31, RPF2, MRPS5, VDAC2, ATP5PO, RPL36, ATP5PD, AARS2, PHB1, EBNA1BP2, PGAM5, RPLP2, MYBBP1A, LARP7, KRR1, GNL2, RPL13A, DOP1B, PFKL, HP1BP3, CHTOP, CHLSN, PDCD11, G3BP2, DNAJA3, RPS3A, COQ8B, RPL21, LBR, PELP1, CDC5L, MCCC1, SUCLG1, RPL7L1, RRS1, DIMT1, REXO4, MRPL27, NTPCR, FLOT2, POLDIP2, YTHDC2, DDX28, ATP5PB, RFC1, DNAH6, ATP5MF, RPLP0, YTHDF3, DDX21, RFC3, TSR1, AFG3L2, NOP56, MOGS, RRP1B, RPL26, FTSJ3, YTHDF1, ATAD3B, MRPS34, RRP8, CMSS1, RFC2, CALM2, DSCC1, NIP7, ABCD3, MRPL47, RPL36AL, YBX3, NAT10, EMD, DDX24, PRKRA, SDHA, MRPL54, PABPC1, MRPS16, MID1IP1, DNAH10, PDIA4, ALDH5A1, RRP12, CCDC86, ECI2, DDX54, CLPX, DDX56, GRWD1, NSA2, TBL2, NIFK, BMS1, RFC5, ZNF711, SRPK1, MRPS27, CKAP4, MRPS22

Column: elife-75415-supp2.xlsx-BioID_HCIPs-PreyGene
Caption: their formed molecular interactions (interactomes) using affinity purification mass spectrometry (AP-MS) (Figure 4a, b, **Supplementary file 2**)  Mass spectrometry data
Genes (429): EIF4G2, MTDH, ATRX, WASHC4, KMT2B, MRPS35, CHAF1B, NSRP1, MOB2, TAF5L, NFIC, CIP2A, VAPB, USP16, WIZ, WDR36, DNM1L, SMARCA2, FKBP3, ZNF451, LCP1, PEX19, AAK1, DCTN4, NOL8, XRN1, RABL6, POLR1D, PAF1, LENG8, HIVEP1, PASK, MBD2, SKIC8, ACOT1, PFDN2, ZNHIT2, MRPL12, ABCF1, LRBA, TRIM9, ANP32E, DRG1, NAP1L4, URI1, PARD3, EHMT2, DDX49, EIF5B, CDC27, TAF5, TNIK, EFHD2, LARP1B, CNOT9, CUEDC2, PTPN23, TXLNG, ATXN2, FLII, RTF1, KAT14, ARPC2, ZNF598, SLC3A2, EXOSC8, YY1, THOC2, EIF3D, ELOB, ELOC, RPP38, CACYBP, POLR1C, SUGP1, MAPT, POLD2, ALKBH5, HUWE1, POLR2L, IRAK1, NBN, MORC2, ILKAP, FHOD1, PPP6R1, NEMP1, NOSIP, POLR1G, CDC16, G3BP1, UCKL1, DIS3L, CSNK2A2, LIN54, CCNL2, XRCC1, HBS1L, WDR83, ECD, TTF2, LEO1, SYNJ1, POLR1B, RFXAP, BRD3, PKN2, CCNL1, ATP6V1B2, RAD18, DPYSL4, EXOSC4, USP7, PATL1, TANC1, SHTN1, PHF12, IGF2BP2, BAG5, PLIN3, EIF3K, GATAD1, GPATCH1, EIF2A, CWF19L1, EXOSC3, PNP, EXOSC7, ING3, CAST, GLMN, THOC1, DOCK7, PURA, FEN1, TASOR, CRMP1, DHX29, ACIN1, AGTPBP1, MAPRE2, L3MBTL3, DDX23, MTA3, EIF3C, PCGF6, AP2M1, KAT2A, OGA, SRFBP1, TAF3, DVL1, CCDC124, PWP2, HYOU1, SYAP1, TAF6, WDR3, ACTR6, PLS1, DNMT1, CYFIP2, GTF2F1, USP10, PCID2, PSIP1, PHF3, EGLN1, SIRT1, ALDH1A2, DHX16, RSRC1, AP3B1, RAD50, POLA2, DENND4C, EXOSC5, EIF3E, PRUNE1, GPALPP1, POLD1, DNAAF10, EIF3L, AFF4, RNF113A, IK, NUDCD3, SRP68, PDRG1, ANAPC5, SNU13, ASCC3, ANAPC4, ANK2, TSNAX, WDCP, GGA3, ZC3H18, SARNP, POLA1, LSM6, GCN1, CIC, CDC23, CNOT1, LSM4, ASDURF, BAG2, UNC45A, CDC73, ETF1, TOPBP1, GAPVD1, NMT1, HSPA4L, YJU2, POGZ, LSM5, SSRP1, EIF3B, CTR9, XRN2, PARN, NAA30, SH3GLB2, BRD2, TCOF1, NAA15, BPTF, CACTIN, MFAP1, TIMM13, SMCHD1, MSANTD2, RFC4, KLC4, TADA2A, RFC1, EIF4EBP1, DICER1, DPCD, TSN, CDKN2AIP, NUP54, CHTF18, VDAC2, FARSB, TAF9, SMC1A, RAD17, GTF2F2, NVL, KIF2A, DDX41, LIN7C, VCL, ZZZ3, PPP2R5D, PIH1D1, CDC37, NUDT5, NFIA, DHRS2, ARHGAP35, TRIP4, EIF3J, POLR2E, RPAP3, TARS1, DIAPH1, NUDC, GSPT1, L3MBTL2, RALGAPA1, IWS1, AP2A1, ZCCHC3, CKAP4, POLR1E, BIRC6, ZRANB2, PGRMC2, EIF3A, UBTF, DHX38, TAF2, TPP2, AP3D1, ATP5MF, PARG, PDS5A, ATG2B, VDAC1, STK4, AHCYL1, BACC1, HAUS6, FNBP4, ATP6V1E1, FXR1, METTL3, PPM1G, CDK2, CFDP1, AIP, REPS1, WASF2, UXT, YTHDC2, ZKSCAN4, TPX2, PRDX4, YEATS4, POLR2H, SUGT1, RAPH1, PRKAG1, RUVBL2, NOPCHAP1, ABI1, DHX40, PRIM1, USP39, LSG1, SH3GL1, RBM11, COIL, GAR1, ANLN, BEND3, RFC3, TTC1, NHLRC2, GRWD1, CPVL, XPO5, ELP1, MYBL2, DIP2A, LRRC59, MRPS27, TBL3, ESYT1, HSPH1, PHC3, LIG3, UPRT, HAGH, RFC5, DKC1, ATP6V1A, ETFA, EHMT1, ATAD5, ZMYND8, URB1, ADAR, MRPS33, SRCAP, CWF19L2, KLC2, HAUS8, AP2B1, EFL1, WASHC2A, CHORDC1, EXOSC6, ABCF2, ANK3, SND1, RFC2, CMTR1, POLR1H, SAP130, LGALS3BP, CAMK2D, GSTO1, ARID1B, MRPS22, SAE1, TAF4, CMAS, RFX5, EIF3M, MLLT1, POLR1A, EIF4ENIF1, POLR1F, ECH1, MGA, EXOSC1, HAUS5, NOL11, MRPS23, ACTR1B, NCKAP1, HADHB, BRMS1L, TRIM25, WDR43, SUDS3, PA2G4, KIFC1, TRRAP, MICALL1, RACGAP1, MBIP, SNX2, ACTR10, OTUD4, SUPT16H, ANAPC1, ISYNA1, PEX5, CIZ1, NUDT19, MRPS7, EIF3H, SNCA, STAT1, FAM91A1, MYCBP, EML4, TFIP11, PRIM2, HDGFL2, ANKHD1, CHD3, AKAP1

Column: elife-75415-supp1.xlsx-protein_fragments_from_genscrip-Alternative_gene_names
Caption: of wild-type (WT) Streptococcus pyogenes Cas9 (Cas9WT, Figure 1a, b, Figure 1—figure supplement 1, **Supplementary file 1**)  DNA repair domain library
Genes (33): TDG, FANCL, ATXN3, RPA3, RNF168, NEIL2, PSMD14, TP73, UBQLN2, SWI5, MUTYH, MBD4, RPA1, NEIL1, EXO5, YY1, POLR2K, NEIL3, USE1, RAD9A, RFC2, ERI1, CHEK2, NSMCE2, XRCC3, NABP1, XRCC1, UNG, RAD21L1, UBQLN1, NTHL1, RNASEH2A, CETN2

Column: elife-75415-supp1.xlsx-FL_proteins_from_hORF8_1-insert_name; elife-75415-supp1.xlsx-FL_proteins_from_hORF8_1-Entrez_Symbol
Caption: of wild-type (WT) Streptococcus pyogenes Cas9 (Cas9WT, Figure 1a, b, Figure 1—figure supplement 1, **Supplementary file 1**)  DNA repair domain library
Genes (166): RPA4, XRCC2, DDB2, GTF2H3, MSH4, APLF, RBBP8, H2AX, SMUG1, XPC, TENT4A, ZSWIM7, REC8, POLD4, APEX1, GTF2H1, LIG3, POLR2H, UBE2I, DIS3L2, POLL, SWSAP1, ABRAXAS1, HUS1B, GEN1, RAD51, MSH2, MLH3, BRCC3, MMS19, ALKBH1, BRCA1, REXO2, FAN1, RFC3, POLE2, PROKR1, HMGB2, MMS22L, KASH5, MLH1, NABP2, POLR2F, INO80, POLE, ERCC4, DCLRE1A, HMGN1, LIG4, POLR2D, PRMT6, ANTXR1, PALB2, ATRIP, TREX2, CDC7, RAD51D, SFPQ, SLX1A, USB1, SLX4, MEIOB, XRN2, POLD2, RFC1, POLR2L, CDK7, POLR2E, RFC4, RNF20, CNOT8, POLR2J, MSH5, UVSSA, RNF8, FANCB, CCNH, AEN, UBE2N, POLB, ATR, POLD1, DCLRE1B, ERCC3, SPIDR, RAD1, AP5Z1, PARP1, RPA2, CDC45, UBQLN4, POLN, OGG1, MCM9, TONSL, ZFYVE26, POLR2C, SMC6, ZRANB3, CCNO, USP47, HUS1, FEN1, LRIG1, BRCA2, TP53, SLC30A9, SIRT6, SLX1B, RFC5, ISG20, ERCC8, CNOT6, GTF2H4, DNA2, HELQ, DCLRE1C, HMGA2, FANCE, MPG, GTF2H2C_2, HMGB1, MNAT1, NGLY1, GTF2H5, RAD23B, RDH14, RAD23A, XPA, PARP2, FANCC, PIAS1, POLR2I, TCEA1, RAD51C, RAD52, USP7, SMC5, PAN3, POLK, RAD51AP1, WDR48, POLQ, ERCC1, LIG1, PMS1, APEX2, APTX, POLR2G, ATM, PCNA, ERCC5, HMGA1, MORF4L1, MGME1, FANCG, RAD51B, POLR2A, CNOT7, CHEK1, PNKP, AP5S1, SFR1, TREX1, MCM8, POLD3
